Source: Rummagene, which extracts columns of genes from supplementary tables. Genes are given as human symbols even where the study used another organism, and not in the table's order.

Genes (28): ADAMDEC1, EN1, FOXD3, GATA4, HAND2, HOXA10, HOXA11, HOXA3, HOXA4, HOXA5, HOXA6, HOXA7, HOXA9, HOXB4, HOXC10, HOXC11, HOXC13, HOXC9, HOXD10, HOXD11, HOXD13, HOXD9, MNX1, PITX2, SERPINE1, SHOX2, SLC18A3, TBX5
Column: JCMM-22-4963.nxml--mRNA_up
Caption: in the heat maps (differentially expressed miRNAs and mRNAs were also listed in Table **2**)  Top‐30 differentially expressed miRNAs and mRNAsDDNTRHDEC1QL3LL0XNC0116G2.1TESPA1NWD2CCBE1DRD5KCNG3OPRM1PNMA5TMEM132DHIPK4MC4RGPR52GJB6RYR2MCHR2NEFMCNGB1WIF1GSG1L2GRIN1NPBWR1SYT10CARTPTSLC22A9GPR6KLK7SLC22A8

Genes (29): C1QL3, CARTPT, CCBE1, CNGB1, DDN, DRD5, GJB6, GPR52, GPR6, GRIN1, GSG1L2, HIPK4, KCNG3, KLK7, MC4R, MCHR2, NEFM, NPBWR1, NWD2, OPRM1, PNMA5, RYR2, SLC22A8, SLC22A9, SYT10, TESPA1, TMEM132D, TRHDE, WIF1
Column: JCMM-22-4963.nxml--mRNA_down

Paper: PMC6156288
